Paper: PMC10055600
Gene lists read by software from the paper's tables and supplementary files (Rummagene). Names were converted to human gene symbols, whatever the organism studied; row order is not kept.

Column: media-1.docx-3-Antibody_target
Caption: all participating patients. Patients’ demographics, clinical information and medication exposures can be found in **Supplementary Table 1**
Genes (13): CCR7 CD14 CD19 CD24 CD27 CD38 CD4 CD8A CR2 CXCR5 IL7R NCAM1 SDC1
